Gene lists read by software from the paper's tables and supplementary files (Rummagene). Names were converted to human gene symbols, whatever the organism studied; row order is not kept.

Genes (5): BAG6, CLIC1, PRB3, C6orf47, GPANK1
Column: 41467_2021_26543_MOESM4_ESM.xlsx-Feuil1-Unnamed_17; 41467_2021_26543_MOESM9_ESM.xlsx-Genotype_Analysis-Overview_of_weighted_Nearest_Sequenced_Taxon_Index_NSTI_scores_over_all_fire_coral_samples_at_the_genotype_level; 41467_2021_26543_MOESM6_ESM.xlsx-Genotype-Specific-Unnamed_1
Caption: platyphylla from three adjacent, but environmentally distinct reef habitats at Moorea, French Polynesia (Fig. **1**)  Supplementary Data 1

Paper: PMC8568919
